Paper: PMC6964038
Source: Rummagene, which extracts columns of genes from supplementary tables. Genes are given as human symbols even where the study used another organism, and not in the table's order.

Column: 12864_2020_6456_MOESM2_ESM.xlsx-S1_Table-Genes_code
Caption: some potential genes which were expressed commonly in the groups. The commonly observed gene UBE**2**  Additional file 2: Table S1. Commonly observed differentially expressed genes on day 2, 6 and 15
Genes (7): ATP2A3 CCSAP CLU F13A1 RASA3 SHROOM2 UBE2R2

Column: 12864_2020_6456_MOESM3_ESM.xlsx-S2_Table-Unnamed_1
Caption: COG and GO annotations. Selected DEGs for further confirmation under qPCR experiment were CLU, F1**3**  Additional file 3: Table S2. Differentially expressed genes in control and thiram groups on day 2, 6 and 15
Genes (19): CLU F13A1 FYN GIT1 IL1R1 IQGAP2 ITGA2 ITGA5 ITGAV ITGB2 ITGB3 MAML3 NCOR2 PTCH1 PTPN11 RAC2 RAP1B RPL17 TBXA2R
